Paper: PMC9636054
Source: Rummagene, which extracts columns of genes from supplementary tables. Genes are given as human symbols even where the study used another organism, and not in the table's order.

Column: mmc2.xlsx-TableS2A-Unnamed_1
Caption: Table S2. Commonly regulated genes between different combinations of the four diseases, related to Figures 1 and S3
Genes (132): A2M ADGRE2 ADGRE5 AEBP1 ALOX5AP ANTXR2 APBB1IP APOBR APOD ARHGAP21 ARHGAP6 AXL BCL3 CACNG5 CAMK4 CLEC2B CORO1A CTRB2 CYBA CYTIP DKK3 DUSP5 ELFN1 ELK3 EMILIN2 ETS2 EVI2A FBXO32 FHL3 G0S2 GAS7 GNB4 GPR132 HCK HDAC7 HGF HK1 HSD17B13 IL15 IL15RA IL1B IL22RA1 IL6 IRAK3 IRF4 ITGAX ITPRIP KCNH8 LAIR1 LAPTM5 LCP1 LCP2 LHFPL2 LTBP2 MDFIC METRNL MGLL MMP19 MS4A7 MSN MSR1 MYO10 NCS1 NEFL NOD1 NPY NRP2 OSMR PAQR5 PDE7B PDLIM4 PHLDA1 PID1 PIEZO1 PIK3CG PIK3R5 PLAUR PLEK PLEKHO2 PLPP3 PLTP PMEPA1 PODXL PPP1R16B PRDM1 PTPRC RASA3 RASSF2 RGS1 RIN3 RNF144A RUNX1 RUNX3 SEPTIN9 SERPINB9 SH2B3 SH3BP1 SH3BP2 SH3RF2 SIRPA SLAMF7 SLC15A3 SLC16A3 SMIM3 SMOX SMTN SPARCL1 SPHK1 SPI1 SRGN STC2 STK17B SV2B SYT1 TAF4B TBX2 THBS1 TLE3 TLR4 TNFRSF10D TNFRSF1B TSHR TTC7A TYROBP UBASH3B VCAN VDR WNT3 YBX3 ZCCHC24 ZEB2 ZFP36L1

Column: mmc2.xlsx-TableS2A-Unnamed_3
Caption: Table S2. Commonly regulated genes between different combinations of the four diseases, related to Figures 1 and S3
Genes (44): ADAM28 ALOX5AP APBB1IP ARHGDIB ATP8B4 CD74 CLEC7A CMTM3 CXCL16 CYTIP DOCK8 FBXO32 FGL2 GYPC HK2 HLA-DQA1 HLA-DRA HLA-DRB1 IL18 IRAK2 IRAK3 ITPRIP LCP1 LHFPL2 MS4A7 MSR1 NFKB1 NFKBIA NPNT PIK3AP1 PLXDC2 PTPRC RASSF3 RGS1 SAMHD1 SGK1 SLC1A5 SLC43A3 SP100 SPP1 SRGN TGFBI TLR2 VCAN

Column: mmc2.xlsx-TableS2A-Unnamed_4
Caption: Table S2. Commonly regulated genes between different combinations of the four diseases, related to Figures 1 and S3
Genes (29): ANXA1 CA12 CCL20 DHRS3 DUSP4 ETV6 FCGBP FGD3 GAS6 HMOX1 IL15 IQGAP2 IRF4 MERTK METRNL MS4A6A MS4A7 MSR1 NPNT RND3 RUNX1 SAT1 SECTM1 SH3BP2 SLAMF7 SOD2 TLE3 TOP2A VDR

Column: mmc2.xlsx-TableS2A-Unnamed_5
Caption: Table S2. Commonly regulated genes between different combinations of the four diseases, related to Figures 1 and S3
Genes (47): ABI3BP AKAP19 ALOX5AP APBB1IP BNC2 BTG1 CCN2 CD33 CD86 CGAS CSF2RA CSRP1 CYTIP DDIT4 DOCK2 ETV4 FBXO32 GCNT2 HCLS1 IKZF1 INPP5D IRAK3 ITPRIP LCP1 LHFPL2 LTBP1 MS4A7 MSR1 NFATC2 OLR1 PFKP PRELP PTPRC RASSF8 RFLNB RGS1 S100A6 SAMD4A SAMSN1 SFRP2 SLA SLFN11 SRGN STAG1 STARD13 VCAN VSIG1

Column: mmc2.xlsx-TableS2A-Unnamed_6
Caption: Table S2. Commonly regulated genes between different combinations of the four diseases, related to Figures 1 and S3
Genes (48): ACTN1 ADAM8 ARPC1B ATOH8 CAPG CEBPB CFD CHST15 CISH CP EMILIN1 ETV4 FERMT3 FHDC1 GALNT2 GRK5 HMCN1 IER5 IL15 IRF4 ITPRIPL2 METRNL MFHAS1 MS4A7 MSR1 NABP1 NPAS2 PAPPA PFKP PLEK2 PLVAP PRSS8 RCC1 RUNX1 SH3BP2 SLAMF7 SLC12A7 SQOR ST3GAL1 STC1 STK17A TLE3 TNFAIP8 TNFRSF1A TRAF7 TREM1 TWIST2 VDR

Column: mmc2.xlsx-TableS2A-Unnamed_7
Caption: Table S2. Commonly regulated genes between different combinations of the four diseases, related to Figures 1 and S3
Genes (14): ALOX5AP APBB1IP CYTIP FBXO32 IRAK3 ITPRIP LCP1 LHFPL2 MS4A7 MSR1 PTPRC RGS1 SRGN VCAN

Column: mmc2.xlsx-TableS2A-Unnamed_8
Caption: Table S2. Commonly regulated genes between different combinations of the four diseases, related to Figures 1 and S3
Genes (10): IL15 IRF4 METRNL MS4A7 MSR1 RUNX1 SH3BP2 SLAMF7 TLE3 VDR

Column: mmc2.xlsx-TableS2B-Unnamed_1
Caption: Table S2. Commonly regulated genes between different combinations of the four diseases, related to Figures 1 and S3
Genes (89): ABCC8 ADCY1 ARG2 ARHGEF9 ASCL2 ATP2A3 B3GALT2 C21orf58 CASR CDHR1 CDKL2 CELF3 CHL1 CNTN4 CYS1 DACH2 DIXDC1 DOCK10 EDARADD EPB41L1 ERICH5 ETFDH FFAR4 FGGY FOXE1 G6PC2 GABRA2 GDAP1 GLP1R GLRA1 GNG7 GOLT1A GOT1 GPM6A GPRASP1 GREM2 GRIN2D GYG2 HADH HCN4 HHATL HNF1A HS6ST2 HSDL1 IAPP LIN7A LRFN2 MAPT MARK1 MCOLN3 MTMR4 MTUS2 NAALAD2 NCKAP5 NINL NPC1L1 NTN1 PCDH20 PCDH7 PCDHAC2 PLCH1 PLEKHA6 PNMA8A PPIP5K1 PPP1R1A PRMT2 RALGPS1 RASGRF1 RASGRP1 RASSF10 ROBO2 RTL5 SEMA5A SEPTIN3 SIX2 SLC22A15 SLC2A2 SLC6A17 SLC6A9 SOX6 SPHK2 SYT9 TOM1L1 TRO TTC7B TUBB2B UNC5D WFS1 ZMAT4

Column: mmc2.xlsx-TableS2B-Unnamed_3
Caption: Table S2. Commonly regulated genes between different combinations of the four diseases, related to Figures 1 and S3
Genes (14): ARHGEF9 DBP FFAR4 INSYN1 MAPT MYH10 NYAP1 PNMA3 PRKAR1B PYCR1 RMND1 SLC6A17 TUBB2B VWA5B2

Column: mmc2.xlsx-TableS2B-Unnamed_4
Caption: Table S2. Commonly regulated genes between different combinations of the four diseases, related to Figures 1 and S3
Genes (17): CDKL2 CLCN4 DOCK10 DUSP15 GIPR GNG7 HHATL MYRF NTNG2 PLEKHA6 RALGPS1 RASGRF1 SLC22A15 SLC6A9 SYT9 TOX3 USH1C

Column: mmc2.xlsx-TableS2B-Unnamed_5
Caption: Table S2. Commonly regulated genes between different combinations of the four diseases, related to Figures 1 and S3
Genes (48): ADGRA1 AMIGO1 ANKRD42 APEH ARHGEF9 ASPNAT BRSK1 C2CD2L C3orf18 CELF6 CFAP263 CYP46A1 DDN DIRAS1 DMTN DYNC2LI1 FBXL2 FFAR4 FNDC5 GPRASP2 HABP4 LRRC20 MAP1LC3A MAPT MTCH1 NIPSNAP1 P2RX6 PCP4 PCYT2 PPM1L RBP4 RNASEL SLC6A17 SMARCA2 SMIM10L2A SNRPN SSTR3 STX1A SVOP SYNGR3 SYP TBC1D24 TMEM150C TMEM179 TMEM200A TSPYL5 TUBB2B USP11

Column: mmc2.xlsx-TableS2B-Unnamed_6
Caption: Table S2. Commonly regulated genes between different combinations of the four diseases, related to Figures 1 and S3
Genes (48): AGTPBP1 AMN1 ATP8A1 BACE1 BPNT1 BTBD3 CDKL2 CTSV CYP2J2 DOCK10 DOCK3 DSCAML1 ELMO1 ENPP4 ERLN ERMN FBXO7 GLCE GNG7 GPD1 HHATL IPO13 KLHL32 LRRC8D MAPK8IP1 MPP2 NAPEPLD NCAM2 NLK PAQR8 PLEKHA6 PTGDR2 RALGPS1 RASGRF1 RCBTB1 SCARB2 SCD SLAIN1 SLC22A15 SLC45A3 SLC4A8 SLC6A9 SORT1 SYT9 TAFA4 TMCC3 TMEM151A WASF1

Column: mmc2.xlsx-TableS2B-Unnamed_7
Caption: Table S2. Commonly regulated genes between different combinations of the four diseases, related to Figures 1 and S3
Genes (5): ARHGEF9 FFAR4 MAPT SLC6A17 TUBB2B

Column: mmc2.xlsx-TableS2B-Unnamed_8
Caption: Table S2. Commonly regulated genes between different combinations of the four diseases, related to Figures 1 and S3
Genes (10): CDKL2 DOCK10 GNG7 HHATL PLEKHA6 RALGPS1 RASGRF1 SLC22A15 SLC6A9 SYT9

Column: mmc3.xlsx-Sheet1-TableS3_Classification_of_selected_disease-modulated_genes_into_selected_functional_groups_related_to_Figure_1
Caption: Table S3. Classification of selected disease-modulated genes into selected functional groups, related to Figure 1
Genes (247): ACSL1 ACSL4 ACSL5 ATG10 ATG12 ATG13 ATG2A ATG2B ATG3 ATG4A ATG4B ATG5 ATG7 ATG9A ATG9B ATP6AP1 ATP6V1A ATP6V1B1 ATP6V1B2 ATP6V1C1 ATP6V1C2 ATP6V1E1 ATP6V1E2 ATP6V1F ATP6V1G1 ATP6V1G2 ATP6V1H B2M BBC3 BCL2A1 BECN1 BMF BMP2 BNIP3 C1QA C1QB C1QC C3 C3AR1 C4A C5 C5AR1 CASP1 CAT CCL14 CCL15 CCL16 CCL17 CCL18 CCL19 CCL2 CCL20 CCL21 CCL22 CCL24 CCL26 CCL27 CCL28 CCL3 CCL3L3 CCL4 CCL5 CCL7 CCL8 CD40 CD44 CD55 CD74 CFLAR CIITA CLTC CR1 CRABP2 CSF1 CSF2 CSF3 CSF3R CTSA CTSB CTSD CX3CL1 CXCL1 CXCL10 CXCL11 CXCL12 CXCL14 CXCL2 CXCL3 CXCL5 CXCL6 CXCL8 CXCL9 CXCR4 DDIT3 DUOX1 DUOX2 EGR3 EIF3L ERO1A ERP27 FCMR FOLR1 G6PC2 GABARAPL1 GDF10 GPX2 GSTA1 GSTA2 HEXB HK2 HLA-A HLA-B HLA-C HLA-DMA HLA-DMB HLA-DPA1 HLA-DQB1 HLA-DRA HLA-DRB1 HLA-DRB5 HLA-E HSPA5 ICAM1 ICAM4 IDH2 IDO1 IDS IFIH1 IFNA1 IFNG IFNGR1 IFNGR2 IKBKE IKBKG IL11 IL12A IL12B IL15RA IL17A IL17C IL18BP IL1A IL1B IL1R1 IL23A IL24 IL32 IL33 IL6 IL7 IRAK2 IRF1 IRF2 IRF3 IRF4 IRF5 IRF6 IRF7 IRF8 IRF9 IRS2 JAK2 KCNK16 LAMP2 LAPTM4A LDHA LTB MICB MT2A MX1 NFE2L2 NFKB1 NFKB2 NFKBIA NFKBIB NFKBID NFKBIZ NLRC5 NLRP3 NRBF2 NSF OAS1 OAS3 PARP14 PF4 PFKFB3 PGK1 PPBP PPP2CA PPP2CB PPT1 PRDX1 PRKACB PSMA5 PSMA6 PSMA7 PSMB10 PSMB8 PSMB9 PSME2 PTAFR PTGES RAB7A RASGRP1 RB1CC1 REG1A REG1B REG3A REG4 RFX5 RIGI S100A7A SH2B3 SKAP2 SNAP25 SOCS1 SOCS2 SOCS3 SOD1 SOD2 SOD3 STAT1 STAT2 STXBP5L SYT13 SYT5 TNF TNFAIP2 TNFAIP3 TNFAIP6 TNFRSF1A TNFRSF1B TNFSF15 TNIP1 TPP1 TRAFD1 TRPC1 ULK1 USP18 VGF VNN2 WARS1 WIPI1 WNT5A WTAP XBP1 XDH
